Paper: PMC10030784 (part 2 of 8)
Gene lists read by software from the paper's tables and supplementary files (Rummagene). Names were converted to human gene symbols, whatever the organism studied; row order is not kept.

Column: 41598_2023_31797_MOESM7_ESM.xls-Table_S6-Unnamed_1
Caption: selection and error estimation process (five-fold CV). The top 14 ranked features (Supplementary Table **S6**)  Supplementary Table S6
Genes (2261): MYL9, TFDP2, RBPMS2, OR6A2, GSN, CLN8, E2F1, ZNF404, PYGB, SIGLEC6, NPHS1, OR14I1, CORO1B, NFAM1, ZNF610, PHLDA1, NUP93, KCTD15, SLC6A4, VOPP1, CPM, NT5DC2, FNIP1, ABHD17A, RHEBL1, ADAM12, UBL4A, HMOX1, ACSL4, POC1B-GALNT4, RORA, PSTPIP2, CTSA, VANGL1, DCTN6, DAB2, PRAMEF4, IGF1, CCDC170, SERPINB1, TGFBR3, PRAMEF10, MRGPRX3, SPTSSB, TCN2, DRC9, SMARCD3, RRH, SDHB, OR52R1, ZNF841, JAZF1, GCSAML, SERTAD2, SEL1L3, LY6G5C, STEAP4, CEP78, OR2T34, GK, OMG, LILRB2, ZFP1, DLG5, PDE7A, CPT1B, TAF13, ADAMTS10, TSGA10, IL4R, SLC66A3, CCR8, SYTL2, IGSF6, FAM153A, SCN3A, GTF3C6, OR5B21, CYB5R4, DGUOK, HLCS, SERTAD3, KRTAP1-4, ABCA7, PGA3, GLYCTK, PRLR, EIF3K, TEN1, CST7, GNAQ, CD9, AFDN, GP6, TPD52, SULF2, POTEG, TRMT11, GH1, HBD, GP1BA, ABHD5, PDCL, PURG, SECTM1, SDCBP, ZCCHC18, SLC24A3, SOWAHC, NGDN, ELOVL7, ZNF649, OR8H2, PSMB6, REC8, HAL, CHI3L2, PHF5A, FGD4, OR2A42, LYZL1, EIF5AL1, SLC38A9, P2RY14, CDHR3, NUDT11, OR4S1, STARD9, TRMT61B, E2F8, VIL1, MAN1A1, IL18RAP, MAML2, GK3, CAPZA2, ZNF860, CNP, BLNK, CSPP1, CPPED1, OR8B8, SERPINB3, NLGN4Y, LRP12, PRDX3, IL13RA1, CCL2, CD7, FBXL5, KIF5C, RRP36, WDR46, MEGF9, MMP8, SEC61A2, RGS20, RAB4A, ARPC1B, GM2A, HEBP1, PKHD1L1, EXOC5, PUS10, TMEM242, GPD2, GMNN, HAUS6, LRRN3, ACOT1, STON2, NR3C2, NUDT5, HLA-DPB1, HACD4, PSG9, FAM47E, RNF122, HERC5, KTI12, P2RY2, PNPLA4, SAV1, TMEM60, IRS2, TJP2, NEXN, ABCC3, SCARB2, OR5B3, ADGRE3, FAH, FOS, CD101, IL13, FLRT3, ACSL1, MNDA, MS4A2, CCDC66, MINDY1, CHAD, KIF23, OR4B1, HNRNPAB, PDE3A, MAN1C1, MT2A, GUCY1B1, OR8H3, ITGA2, CSF1R, CCR4, OR3A3, PRR5L, CYB561, CZIB, STOML2, OTUD6B, BMP6, MYO15B, HRH4, TMEM255A, MRPL44, AQP8, GGH, HNRNPH2, SCD, PCGF1, MZB1, FNBP1L, WDR11, AZI2, ZNF385D, FES, MLLT11, TNFSF15, PADI4, ERCC8, ERAP2, SEC24D, DNM3, METAP1D, TNFSF9, IL10, ZNF117, MS4A3, HOXA2, HNRNPR, RANBP6, IFIT1, ADGRG5, MGME1, THBS1, OTUD1, MXRA7, PLK1, SAA2, RAVER2, OR10H4, POTEC, PRPS2, PPL, OR4M2, APOBEC3D, EGR1, ENKUR, DSN1, MRPL47, DPP4, NIBAN1, CA1, GCLC, PCDHB8, TOM1L1, PNISR, ACCS, TMEM40, GTSF1, KCTD12, RRBP1, PCCB, LDHB, GP1BB, PMP22, AKAP5, EFNA5, MRPL28, NFIA, CD300A, DYSF, PDE5A, RNF185, RRAGC, COPS2, PER1, RPS4Y2, MYO1C, TESC, BBS12, GBE1, ESPL1, AKR1A1, ARK2C, TFRC, HSD17B3, P2RY12, SHTN1, MTM1, GCOM1, KLHL5, LGALS3BP, SMIM15, EEIG2, PPDPF, TUBA8, YWHAH, SHROOM4, MYC, THAP3, FGA, TANGO2, TMEM63C, CCR7, DPM1, OGFR, GINS2, KLK5, AKTIP, FPR3, COMMD1, OR4L1, CDC7, PSMA3, ERVW-1, ARHGAP18, SHCBP1, HDC, GAGE1, PDGFA, NEMP2, BTK, SULT1A2, ADAP2, RTN1, TAF1B, CPA3, DDO, FCGBP, LGALS4, SEC61G, HORMAD1, OBP2A, HCAR3, CASP5, NLRP2, OR4D10, TCL1A, GSTO1, TSC22D1, TNFSF13B, OR6K2, DUSP16, SLC16A10, CLMN, NEBL, ZNF20, CCL4, ATP6V1D, LTB, SIGIRR, EZH2, OR2T11, QPCT, IL2RB, SPIC, LRRN1, OR2AK2, TIMELESS, GIN1, SCRN3, RRAGD, THNSL1, FAM199X, MMP3, RAD9A, RNF130, ALAS2, PCSK6, DOCK9, OR2A2, PARPBP, PIK3CB, ARHGEF12, ITLN1, NKG7, SNX24, USP17L3, TM4SF19, CNDP2, RHD, DEGS1, CDC45, SLC35B1, AMD1, MEST, LDAF1, ATP6V0A1, NUCB1, GET1, JAM3, CPLX3, IL1RN, ZPLD1, METTL15, RBBP8, ACTR10, PRUNE1, ENDOD1, GPR180, RIOK1, G0S2, CCL28, ST6GALNAC4, SLC2A5, IFIT2, PIK3AP1, CLIC2, RNF6, PDE3B, USP8, IRF1, CD2, STAB1, TRIM64B, SEMA3C, SH2D2A, VEPH1, OR56A3, AP4S1, PCYT1B, MUC1, RPP21, KIF18A, LRRC25, TAF1A, MRPL15, ARSA, DDT, AGO1, CCDC85C, CA5B, KNOP1, ADD2, ZSCAN21, CEACAM16, ACAA2, GIPC3, GLA, ZC2HC1A, TRIM40, ARL15, PIP4P2, PGM1, ZNF681, AKAP6, B3GNT9, NSMCE1, MANF, PRKCA, SYNM, PAWR, ARHGAP32, ANO6, CIP2A, BLVRA, PHPT1, TRIB2, RNASE3, DHRS4L2, TTC21B, CCDC88A, ITGA2B, HLX, CX3CR1, MRPS35, NCOA4, SC5D, FBRS, OR2W3, SOAT1, LEPR, ETFRF1, CFAP161, OR1D5, CRIP2, DDIT4, WFS1, FABP5, TXN, MIXL1, FANCL, SCFD2, GTPBP8, CCPG1, GLB1L2, IFI44, ELL2, KRT81, PTGS1, ZRSR2, VCP, RPS4Y1, XRCC2, AGK, LRRK2, RNF5, BRCC3, PGRMC1, ERBB2, NME8, TSPYL4, SERPINB2, OSM, RHOC, GSTT1, LAMTOR5, HEMK2, ICOSLG, SPANXA1, ZNF682, MMRN1, FCER2, MX2, ECHDC3, B4GALT3, MPV17L, GALNT1, IL23R, MRC1, EGF, SPRR2D, CASP3, HAUS1, CYBRD1, FKBP1A, XRCC4, KRT73, TAS2R4, EMC3, LTA4H, GPR34, TMEM92, MGLL, LONRF1, NELL2, SH3RF1, OR2AE1, MROH6, TIFA, TPM1, HIBADH, RAPGEF6, CDK1, TTC7B, NFE2, TRIM72, GLYATL2, DNAJC27, RSPRY1, SDC4, TAS2R43, CD14, OASL, SPIB, PLIN3, PRKG1, HLA-DOB, PSD3, NFATC2, KATNAL1, SLC25A17, ZFAND6, THEMIS, UQCRH, ADAMTS1, WDFY3, ARHGAP11A, TIMP1, SMC4, DENND3, ADGRG1, USP17L15, NEK3, MFSD1, RBFOX3, ODC1, PDZK1IP1, PLIN2, ITGA6, SEC61A1, UQCC1, EPB41L2, RHOBTB3, PRR11, CRYGS, MFAP3L, EFL1, CAMK4, DENND1B, PPAT, MEA1, ANKRD50, SPRED1, RGL2, CTNNA1, TBX21, HBEGF, MTFR1L, XAGE5, IBTK, ABCA1, PACSIN2, TLR5, SEL1L, TAFA1, TMCC3, ITGB3, TPST1, CCNC, BLVRB, RPL31, PDE8B, CYCS, ICAM4, DAAM1, TPD52L2, SPX, FCGR3A, LST1, SLC35A5, DTHD1, ELMO2, XPNPEP1, KLF7, SDHAF4, RFLNB, KNSTRN, SDC3, F8A2, PIK3IP1, VAMP1, KLRD1, KIF19, HLA-DOA, MPZL2, TSR1, VTCN1, SOD2, CXCL8, RHOBTB1, TCP11L2, PARG, GNA15, FEN1, NAGA, SLC38A5, BEX3, SCML1, CXCR2, VWA5A, OR2D2, GLDC, RORC, TSHZ3, TXNL4B, PSME2, MRAS, PLEKHO2, TMPRSS3, SHQ1, HYOU1, RTCB, FBXO17, UBXN2A, SLC22A15, SRXN1, P2RX3, MTURN, TIMD4, MAL, PTTG1IP, ABT1, RGS6, STT3A, EPX, ABLIM3, ROMO1, HSDL2, PDE7B, KNL1, S100A8, OR6C3, DHX58, BMPR1A, ATF4, LIPH, ENPP5, KMO, SWAP70, EVI2A, NRCAM, LYRM2, ACRBP, DCLRE1A, APOBEC3G, ACSS1, CAV2, ANPEP, CCDC14, AKR1C1, DMTN, NDUFAB1, LDOC1, CASP1, RAB3C, HLA-DPA1, CLNS1A, POLR2J3, LIPN, BCAS1, SORCS3, GPN1, BCL11B, FMO5, APOLD1, AQP10, CNST, TXK, ZWILCH, ZNF410, NCK1, TDRP, PROCR, TGIF2LX, SLC22A16, LRP1, TNIP3, RGS9, ZNF717, CTSW, DCK, MS4A6A, BLTP3A, PDPR, NAP1L1, PVALB, SPMIP8, RUNX2, ACTA2, KCNE3, CDC42EP3, USP30, PDIA6, CYP4Z1, ARHGAP29, PF4, CFD, KRTAP20-1, ST6GALNAC5, CCDC141, ATP9A, CLEC4A, OR5B2, NUDT7, SLFN12L, SIRPB2, SPICE1, TRABD2A, CHCHD5, TUBB4B, PLA2G10, LIN7A, DDIAS, OSBPL8, ARHGAP21, RP2, GTF2H2C_2, CLEC1B, CLDN5, PALM3, NPAT, PILRA, MEIS3, DNAL1, LLGL2, PLEKHO1, DAPK1, SNCAIP, XXYLT1, NAT8, UBR7, SSUH2, BTNL8, NCKAP1, PRB1, SLC35B4, POC5, PIK3R3, INSIG1, PFN4, SETD7, RACGAP1, MAFB, RFPL2, INHBE, KLK1, PATJ, CD36, TGFB1I1, VMO1, BCL2, MC5R, POLR3F, GCA, ANO9, ESAM, KLRG1, IDH1, PYGL, GLIPR1, TREML1, CTTN, KRTAP19-7, TLR6, CTC1, UEVLD, TLR8, RBMY1J, RNPC3, CD163, OR56A1, OR52J3, SMOX, AKR1C2, CALML4, PLXDC2, ITM2C, TMEM259, OR56A4, CACNG6, TSHR, HMBS, GLB1L, CLCN3, NIPSNAP3A, DUSP9, PIMREG, LY86, CR1L, CDK14, PLSCR1, VDR, SEC14L5, ZNF770, NLRP12, KIAA0513, BUB1B, CRCP, NDUFB2, TRPC4, HOXB2, HHIPL1, NEURL1, TMPRSS11E, MOSPD2, MX1, EEIG1, GASK1B, PPM1L, ANKRD28, DEFB107A, CPQ, ENTPD1, MORF4L2, OR13C8, SAMSN1, CLU, NANS, OR2T27, UCK1, AMIGO1, HYCC1, DGKA, SKIC2, ATOH8, CSF2RB, SFRP1, KRT37, DUSP2, SDR42E1, BFSP1, NID1, ZNF391, AQP9, BLTP3B, IFI44L, MUC12, VBP1, MUC3A, PNPLA8, PDE12, HKDC1, MTHFD2, COTL1, MERTK, LPCAT2, INPP4B, LRRC59, GALNT13, KDM5C, BRCA1, TM6SF1, TENT5C, PSAT1, LILRB1, PDE1B, MYCT1, SUPT3H, SLC7A1, CENPN, OAS1, OR5H15, APBA2, KAT6B, NR4A1, GJA1, IFNA5, TNRC6C, TOX, TPRX1, FAM117B, PDZD4, IDE, PLCL1, TMEM106C, GHRL, AMFR, EBNA1BP2, LTBP1, CKAP2, AQP12B, FOXRED2, TBC1D8, OR2T35, PATL2, UBE2D3, TYMS, IFI35, RRAS, RNASE6, USP9Y, IL7R, AHSP, YBX3, IFT38, NDUFS1, HTR1F, STXBP4, OR52B4, RNF11, DSE, CCR6, GABRA4, GNG11, LYN, RPS9, MDGA1, UBE2J1, FLNB, SNCA, BARD1, VCX3B, TAX1BP3, PI4K2A, GSDMB, LAMP5, EFNB3, HINT3, DUSP3, TIAM2, RALGAPA1, NT5E, MYBL1, ANTXR2, ADPRH, GLYATL1, LAMTOR1, ARID3B, CD93, RPAP3, GP9, CASP7, TRPV5, RAP2A, MB21D2, MCCD1, ITPKB, PBK, IFIT3, MSTO1, PTPN13, OR51I1, OR52E2, PYROXD1, TRIM49C, CST9L, CYP21A2, SPEF2, CXCR1, CDKN2A, SKAP1, IER2, NFIX, MYO6, GSTM3, DCPH1, ZNF256, LYPD2, RUBCNL, CLEC7A, CTNNAL1, EMP1, CALU, SLC25A43, RBP7, RIOK2, CTRB2, ASF1B, RIN2, G6PC2, SCYL2, TSBP1, ANGPT1, HMGCLL1, ITPRID2, OR9I1, KIF16B, RIOK3, FCN2, ZDHHC6, STEAP1B, UGT2B10, ANKRD22, B4GALT6, NCAPH, SUSD1, ITIH2, AGBL2, DCAF8L2, FLT3, CAMK1, CTAG2, OR5I1, CT47A10, HEMGN, SLAMF6, NEIL1, GZMA, DPY19L2, ADA, PCDH15, CSF3R, PCTP, LILRA4, GPRC5D, ANXA4, B3GNT5, CCT5, LDLRAP1, FUNDC1, CTSH, OR1N2, ZNF578, LRCH2, CXCR5, TLR7, TEX9, PRDM1, CAPG, DSTN, ATP8B4, EXOSC8, P2RX5, ABCD3, STRBP, ACSM3, VCL, ZFP57, CD86, DHX35, HEY2, MRPL16, TMEM258, ZNF552, MGST1, GPR171, SLC14A1, IPO11, ZNF322, FLVCR2, DPCD, OSBP2, ELOVL1, MCTP2, CYYR1, OR2L2, FADS2, KIF2C, PIM1, ZNF540, MGMT, FBN2, PCDH20, CD72, OR4K2, IFT74, DAZ4, RMI1, NFKBIE, ZNF154, SLC25A2, PTPN12, HCK, HLA-DRA, ATP7B, MSC, PHEX, ZNF571, CFAP44, CRISPLD2, ETFA, KIF27, PRTFDC1, TPX2, GJB7, ULK2, HRH2, CENPF, SH2D1A, PAFAH2, B4GALT4, JAML, FAM177B, EFCAB13, OR4K5, CDC14A, IDH2, SUMO4, PTPRK, TSPOAP1, SCD5, LGALS12, MCM2, WASF3, CDA, SERPINE2, SLC4A1, STARD8, TAS2R42, TRERF1, KIR2DS4, LRRC14B, GPRASP1, HBA2, CERS5, PF4V1, MGST2, HOOK3, LCN2, HSBP1, KRTAP2-1, OR2L8, RETREG1, APOO, ZNF493, CPT1A, CDK11A, LGALS7B, PACRG, SLC44A5, NIPSNAP2, ARHGAP11B, AGER, SIDT1, ALDH2, HK2, GMPR, CRB3, ADAM9, BLMH, SPANXC, ST3GAL3, ACER2, TLR2, ARHGAP6, APLP2, NTSR1, PROS1, SURF4, ANKRD39, IDH3A, CCDC144A, SAMD3, TDRD9, NUDT2, FAM13A, IMPA2, RAB27B, CD8A, FPR1, CFP, ZC3H11A, ISCA1, MAPK6, GAPT, CCDC32, DSC1, CLEC4D, NHEJ1, JAKMIP2, RAD54B, DMPK, TLR1, SLFN14, SPHK1, UAP1, INF2, WDR41, KIF2A, DRC7, TIFAB, SLC24A4, CXCL5, OR10G2, SPDYE5, SURF1, CEP85L, ZNF185, MSH3, MRPL36, DNAAF11, OBP2B, TMEM247, DNAJB11, MAD2L1, TMED6, USP27X, ZFYVE16, CD151, USP13, TMLHE, PPP1R12A, SDK2, APOBEC3B, ZNF441, RHCE, P2RY1, PCED1B, MET, SCPEP1, CCR1, KLRB1, LEF1, CRYZ, BHLHA15, HSPA1A, ZNF839, RBX1, ZNF528, TSPAN9, TSPO, F2R, GRIK4, GNLY, OR11H1, RAB31, OR13F1, IGF1R, SATB1, YPEL1, LILRA5, SH3TC2, TMEM176B, JUP, LPAR6, KIF11, CEBPB, KCNN4, NDUFB3, IL18R1, GZMM, TCL1B, ZCCHC14, MYBL2, CPVL, SERPINB8, FRMD4B, PPBP, HLA-DQB1, KIR2DL4, GAGE13, ACAT1, RRM2, CLEC5A, COPS4, ROBO1, AP1S2, OR52N1, OR5M8, CORO1C, BPIFA1, CAV1, PLEKHA7, METRNL, TIGIT, SMIM3, SMU1, PSG2, CHIT1, AMOT, MILR1, NCF2, OR52E8, OR5M11, OR51A4, OR2A7, OFD1, MFAP4, DNAJC3, TNFSF4, PLAUR, MPIG6B, TMEM220, POLR2J, DYNC1I2, PLEK, KCTD10, OR4F29, RALB, OR2T12, PADI2, PPP2R2B, CD69, PKP4, MYLK, ANK1, MEIS1, RASGRP3, SYPL1, FANCI, BNC2, OR5AP2, PDGFRB, APOBEC3C, HBG2, NOD2, CABP5, P4HB, ITK, TMTC1, DTX1, HAS2, PXN, ZMAT1, OR6N1, PARP9, ZNF276, TMEM218, TMSB15B, NPC1L1, ZNF479, DEFB119, GLCCI1, PRDM7, DPPA3, PCED1A, MBOAT2, KRT83, ARID5B, CALHM5, RFC2, NLRC4, IL18, ZNF639, NEK7, PROKR1, PLA2G4A, MCTP1, PLA2G7, ZNF683, TBC1D3F, MORC1, LYZL2, LYPLAL1, METTL21A, TREML2, NRGN, SRP54, SLC25A20, PRSS35, CHMP2B, FERMT3, FBH1, PLCH2, SESTD1, TAL1, ACOT9, EBLN2, OR2A12, HAT1, OR1A2, DDX3Y, PTK2, GLRA3, SLCO4C1, HSPA1B, REPS2, EXOC6B, WDR76, MGAM, CARMIL2, ZFAND1, KLRC4, MTLN, SIAE, NR4A2, PLEKHG3, DRG1, OPN3, STAT1, OR51B2, SELENBP1, TXNDC11, HSF5, CHD1L, VHL, RAD51, MCU, WLS, ZNF223, RAB13, ST7, HGF, MICU3, COX7A2, CSN3, ADHFE1, EIF2AK4, ZNF566, TUBG2, SAXO2, EPB41L3, PAGR1, VCAN, KLRC4-KLRK1, KCTD20, OR6M1, RAD17, UCP2, KLF10, MAPK14, COX7B, NLRP3, SERINC5, ZNF124, ARSB, RHEX, MTERF4, ALG5, KIF3C, RTN3, OR6T1, MYADM, MYOF, SPATA33, FCN1, PLA2G6, KPNA2, RSU1, MOB1B, SH3PXD2B, SSC4D, LY75-CD302, EXOSC3, PEPD, CREB5, PRCP, EPB42, TFPI, SLFN11, SLC7A8, IKBKG, MAP1B, OR6B2, TSFM, HGD, ALOX12, IL38, CIAO2A, ALDH1A1, STAR, CLEC10A, BANK1, PRDX6, LONRF3, TNFSF8, LGALS3, RNASET2, JCHAIN, MINPP1, SLAMF8, CRYBG3, GRHPR, SLC36A4, OR51G2, PGAM4, OR9K2, USP53, SLC6A16, TLCD4, PRKAR2B, LY6G6F, HDAC3, NPAS2, MATK, ALYREF, SLC25A40, ZEB1, KRT23, ZNF143, MYF6, ZNF804A, TIMM8A, MAML3, FGL2, CD1C, OR8K1, P2RX1, CDC14B, CIMAP1B, SEC11C, NMRK1, APIP, CYBB, FAM90A7, XK, OSBPL11, GLMP, PYCARD, GRN, TLR4, SNN, VWC2L, GATA3, TBPL1, OR5M10, EPB41L5, ATP1B1, CARD6, LRRFIP1, JMY, F13A1, ZNF267, GSTA4, SUSD2, MS4A14, ZFP3, SERPINE1, RCAN3, ATG4C, PTTG2, PPP1R17, ANK3, FOSB, ABCC4, OR10C1, UTY, TTC33, CLEC6A, LTA, GUCY1A1, OR52N5, MAPRE3, GPR137B, DNAJB14, ZBTB5, ZMPSTE24, LMAN1, RDH11, FADS1, CD248, SHISAL1, HP, DNAJC10, PMPCA, PMAIP1, SLC39A7, GFI1, ZNF417, KCTD3, CTSB, CDK10, HSPA13, PSMA6, SOCS1, PGD, ARG2, RBBP4, PDIA5, VAV2, MANBA, AGAP1, DEFB128, ACTN1, HSPB1, CARD18, HEATR9, ZXDB, BCS1L, SEC13, HK3, CAVIN2, TSPAN33, SDHD, FASTKD1, DEFA1B, SMAD1, OR10K1, TRIM51, HIGD1A, OR10P1, TCEAL2, PAPSS2, FAM9C, UQCRHL, OR9A2, SHISAL2A, DPY19L1, ARL17B, ITGB5, OR2J3, THEM5, KCND1, CFHR4, EME2, RXRA, HASPIN, SLC2A9, HNRNPA3, CARMIL1, ZNF667, CKB, KDM5D, PPM1N, TBX20, ATP6V1B2, RAB24, FCGR2A, VIPR1, PUDP, OR2M7, TGFA, AGPS, KIF3A, FCRL6, PEA15, GANAB, GET3, OXNAD1, ECT2, OR8B12, PRSS33, MED12L, RAB8A, MSANTD3, PRDX1, GNAO1, OCRL, OR2F1, MCEMP1, PDIA4, VPREB3, TST, IL1R2, ZFX, KRT8, FAS, RNF157, ACSM1, CTSL, SPATA20, SMIM5, PDE6C, TAS1R1, TCAF1, SAR1B, GPR82, LILRA1, CXCL16, TLN1, RPIA, GCSAM, COX6C, TGM2, MAGED1, ZNF827, PGGHG, RPH3A, KCNJ2, FLT3LG, KIAA1328, CUL2, RASA4, PTGES, PEAR1, PDK1, FOXK1, VSIG4, SLC5A10, MPL, SNX10, PRAMEF5, OSBPL5, PARM1, HHEX, CXCR4, HSPA5, CCR2, CD22, SCP2, PTCH1, ZNF518A, GRAMD4, XKRX, GPR156, LIPK, TLR10, ITM2A, FBP1, STRIP2, SNRPB, KDM6A, PBX1, OLFM2, ADIPOR1, HPR, NAT9, OR9Q2, KLHL33, MFSD2B, CALCB, APBB1, KCNJ11, LSM14B, RIT1, DPY19L4, FUNDC2, CLC, BAK1, BEND2, UBE2D1, CDCA5, PRDX4, PARVB, OR52E4, GPR15, RBBP9, ABCD2, TMEM176A, TESPA1, ARMC3, GRAP2, KRTAP9-1, NAIP, RFPL4A, OR2T4, MBD4, CYP4F22, PIGW, RGS18, LMO7, NAAA, CCDC74A, LMNB1, CENPU, CENPQ, CHCHD4, COLQ, CEP128, TDRD3, SELP, TPCN1, EFHC2, CD226, MOB4, SLC35A3, ZFP30, AHR, LCE1B, IMMP1L, CPNE8, OAT, MAP1A, ST3GAL6, BACH2, S100Z, S100P, CMTM5, PARD3, ADAT1, GXYLT2, APP, ERLEC1, GHSR, ILK, SLC26A2, ZNF257, OR52L1, ZFY, KCNE1, ADI1, GAGE12F, ZNF135, DIP2B, SERF1B, SIGLEC10, AVPI1, OR2A5, PANX1, IFIT1B, STOM, CREG1, ADGRE1, SBK1, STX12, GEN1, ACOT7, MPP1, ANKRD6, OR8A1, OR4K1, SYTL4, NMI, PGLYRP2, PYHIN1, ALG3, IDO1, ARRDC4, ZNF382, AFG2B, LACTB2, TMEM167A, CA2, LILRB4, TFEC, S100A7, PRKX, UXT, SGK3, ACADS, CATSPERB, SPA17, CCDC54, HPSE, KIFC1, ATG3, WDR43, TCEAL3, LANCL3, GNAL, KRCC1, CEP170, SLC61A1, FBXO32, SSR3, EIF2AK3, CD8B, ERP27, HBB, OR56B4, RUFY1, PXDC1, KLHL3, C1QA, NDST1, ZBTB16, EMILIN2, CTSZ, SLC39A1, LINGO2, FRG2, CA6, CAPNS2, NLRC5, SCML4, GPX1, LPAR1, ST14, KRTAP4-5, NUGGC, DDX3X, EBP, FAM32A, SCFD1, MAGEA3, TSEN2, LIG4, KRT72, PRXL2C, FCRLA, ACSF2, CYP27A1, KCNV2, PTGER2, DYNAP, VNN1, LCN8, CDKN1C, XBP1, ATP2B4, PPP3R2, IRAK3, TBXA2R, KRTAP10-1, SLC35D2, CASK, RAE1, MPC2, DAPP1, PDLIM1, RAB20, ZNF737, ARRDC3, KCNMB3, C1D, SLC4A4, SGMS2, ATP6V1E1, TYW1, RD3, MLXIP, LIMS1, KIAA1671, RASGRF2, SLC40A1, PPT1, C1QTNF9, LAP3, EPHB3, CYP1B1, SH3BGRL2, CISH, ATF5, PLAAT2, HPRT1, ANKRD46, DHRS9, MTHFD1, PDCL3, PPIL6, CALHM6, FCHO2, SPRY2, SLC71A2, IFT57, SEPTIN3, GABARAPL2, MAGEL2, CTDSPL, HAPLN3, LZIC, SLC38A11, ARHGEF5, NAA16, FICD, TCN1, VARS2, CR2, EMC7, FAM81B, SSBP2, CKS1B, PHLDB2, NOMO2, ZNF609, MIS18BP1, STS, MARVELD3, NCALD, ASAH2B, NUF2, GPR158, SLC60A1, CD180, CCDC17, USF1, KRTAP9-2, DENND5B, ACER3, JAKMIP1, CLEC17A, PXMP2, FHL1, PIGF, BST1, CYP2S1, EPS8, ZWINT, CDC6, CARD11, ATP6V1C1, MAP3K7CL, EHD3, EIF1AY, F5, MTX3, POLE2, TMEM229A, UGT2B11, C3AR1, FAM110B, ARFGAP3, OR10G8, IREB2, PDGFD, GNAZ, LRRC8D, OR1S1, NEDD4, NIBAN3, OR6Y1, TMEM45B, OR10G9, SUB1, ATXN7L1, GPR18, CD38, OPHN1, GFI1B, S100B, OR6F1, OR4C13, ZNF845, SMC2, RAB32, TMEM91, CCNB2, PTPRM, YIF1B, GTPBP2, GCNT4, FAXDC2, SLC8A2, CIT, FSTL1, LRP6, SLAMF7, MBD3L5, SHMT2, SRP68, KRTAP11-1, CYFIP1, DNMT3L, FOLR3, CEACAM8, DCPS, EOMES, S100A12, NMUR2, ZNF516, HELB, AURKA, CLTRN, QDPR, TSC22D3, SLC25A53, CGRRF1, VAMP7, UBE2S, TMOD1, RASGEF1A, DPY19L3, FKBP6, ZCCHC17, SUMO1, RSAD2, SPAG5, MLKL, CREB3, UBXN10, GNB4, MYO1D, KIF13A, VSIG1, OR8K3, FGF7, SLC4A10, DEFB126, UBD, LRRCC1, DUSP5, PBLD, RFESD, SPATS2, MAGEE2, NDUFS6, CXADR, TUBB1, DCAKD, RPN2, PIGX, ACSS2, FMN1, ALG14, AFAP1, THOC3, DRD5, PDHA2, CALD1, CCL4L2, IFNL2, RAD21L1, IFIH1, BCL9L, HNMT, LIMS4, RAB11A, IGFBP7, APOOL, IFNG, RRM2B, KCNE4, SLC1A4, TXNDC12, SELENOI, NBN, EGLN3, CGB1, CNGA1, DUX4, RPS13, IGF2BP3, CST1, PLGLB2, CADM2, TCEA3, RELL1, ACKR4, ATP6V1A, PTGS2, OPN5, LILRA2, SSX2B, PVRIG, OR9G4, KYNU, TMEM207, LGALS9, VAV1, LGALSL, TSHZ2, PLOD2, CCR10, ST8SIA6, S100A9, LHFPL2, CDK2AP1, FBXO48, PLBD1, LCK, ASAH1, FXYD6, FBXL22, KRTAP4-4, APOBEC3H, FAM86B1, ASAP2, SACS, MRPL49, VAMP2, CHRNA2, COPB2, KIR2DS1, SLC1A5, ALDH18A1, HLA-DRB5, MACC1, PLAAT3, DSEL, LRRC8B, DUSP1, MMD, DBI, PSMD9, OXTR, COX6A1, NUDCD2, PLA2G12A, SLC37A2, CDCA7L, B3GAT1, KIR2DS2, CSAG1, NFIB, USP28, CCDC18, SLC25A4, ETF1, RTBDN, FAM131C, MKKS, TNFAIP3, OR1B1, PDSS1, HSP90B1, SYT10, SPARC, NEDD8, GNG3, CMTM6, CD1D, CRIPTO3, CDC25A, OR6C70, MME, TIGAR, OGFRL1, KLK11, SH2D1B, CENPI, NOB1, CLIC4, HBE1, GATM, LMAN2, PER2, CD33, KLRF1, INTS7, OR52H1, TIGD1, RPN1, SLC22A5, MCUR1, SNX14, NEMP1, CHD7, NCF1, CHMP6, CENPE

Column: 41598_2023_31797_MOESM2_ESM.xls-Table_S1-Unnamed_1
Caption: consistent significance along the exposure timeline from d1pm to d7 (Fig. 1c, Supplementary Table **S1**)  Supplementary Table S1
Genes (507): DDIT4, THEMIS, POLI, ADAM28, MPL, CYP2S1, NOP58, FKBP8, GAA, PNISR, MS4A1, SIGLEC14, NR4A2, MYDGF, CAPNS1, ANKRD36, LUC7L3, FUS, NID1, NOC2L, ZNF721, CORO1B, HNRNPUL2, XRN2, SRF, VPS18, CYB5R3, TMEM71, FCRL1, LGALS9C, LY6E, NELFB, ITGAX, TRMT13, HCFC1, USP12, SLC43A2, WDR75, RBM39, LRRC25, TPPP3, ATP6V0C, MLEC, PRPF39, VAMP8, CAPG, MT2A, TARBP1, SNRPG, FAXDC2, CD300C, LAMTOR2, NFIC, RGS1, OXSM, CD2BP2, CCDC141, RXRA, ANKRD36C, SH3BGRL3, PAPSS2, RPS7, ST14, RARS2, HBD, BLTP1, ABCA5, AQP10, GPAT3, RIN3, LGALS9, SNN, KLRC4-KLRK1, PNN, PGLS, PLXND1, PPP3CC, MYSM1, PRKCSH, SWT1, TGFB1, CD200R1, TKT, TTN, SGK1, RNPC3, SECTM1, RABGGTB, TRMT11, SLC18B1, MTSS1, RPGRIP1L, CFP, ZNF296, AMY2A, GAB2, ICOS, GPAA1, DDAH2, TIA1, IFT80, CFD, CNPPD1, AIF1, CCR10, USP53, PARP15, STX17, VDR, CCNL1, GNA15, UHRF2, NSUN6, RANBP6, MOB4, PCID2, TCF7L2, MIGA1, CAPN1, TNF, ST13, MAP2K3, CYP2R1, TAF1D, LILRA2, TBCK, USP16, TLN1, TMPPE, PPDPF, SPICE1, BTAF1, CLEC2D, DUSP7, ZMIZ1, ITM2C, PTGS2, SPI1, NLRP12, CCDC66, THOC1, VPS45, CD69, BRI3BP, WAS, TTC13, MINDY3, FOXO4, LRP1, G0S2, RGS6, MAST3, VSIR, PCTP, TRIM5, TRIM6, PJA2, AMY2B, ANPEP, SDCBP, STN1, ARHGDIA, GTF2F2, CASP1, RIMKLB, BMPR1A, RAB18, KIF3A, OAZ2, LILRB1, GOLGA8B, ZYX, FCN1, ISOC2, RGS2, CMIP, ZBTB7A, FOS, CEBPB, CTLA4, DNTTIP1, SPNS1, TTYH3, FGD2, IL18RAP, ZNF680, LTV1, PTAR1, B3GALT2, APOBR, HIBADH, OFD1, UNC93B1, FIG4, ANKRD49, METTL15, PEA15, SYNE3, TTC21B, IKBKG, MTM1, RILPL2, NEDD8, MFN1, TGM2, NAGA, P2RX1, CCR1, RIC3, POU2AF1, NAE1, LTA, TOLLIP, LTBR, CTSZ, RNF40, SCML1, PYCR2, SHKBP1, RAPH1, NR2C1, RAB20, YIF1B, ABI3, IMPA1, SLC25A36, PMAIP1, CR2, PFDN6, ARPC1B, PYROXD1, GPR174, CCDC124, ZNF83, POR, MRPL9, ZMAT1, ABRAXAS2, PIBF1, SLC46A1, ODR4, BCAT2, YBX3, SLC37A2, PRDX5, RBM41, ADAT2, TIMP2, CEP85L, SHC1, LILRB3, POC5, QSOX1, EPN1, POT1, WDR19, GOLT1B, BCL3, SLC35D1, IRF1, LY6G6F, UQCRC2, MAPKAPK3, CYTIP, GPHRA, TRIM26, TCN2, SLC31A2, GET3, CSNK1G2, USP47, DNASE2, ZBTB35, PNPLA6, SLC27A3, ABCD1, KPNA5, ZDHHC6, DNAJC24, ZNF141, BLZF1, SF3B1, KCNJ2, ANKRD36B, AASDH, STARD8, MAP3K11, DDX10, MRPL11, CFAP44, NELL2, ZFHX3, PPP6R1, CREBZF, NPHP3, PLXNB2, SAMD3, ZNF865, INF2, ERP29, DUSP1, CCDC43, VPS13A, CCR2, CCDC14, ARHGAP6, RNPEPL1, ARL8A, COPG1, TRIM22, FURIN, CDC34, OR2W3, PFKL, ZNF266, THADA, SH2D1A, MS4A4A, RRAS, OSGEPL1, PGM3, ZNF449, PPT1, RPS13, FLII, PGAP1, KIAA0513, EFHC1, CWF19L2, NKTR, NEU1, KIAA0930, MAFB, TTC14, LDHB, SUPT7L, RBM25, ZNF808, ANAPC15, SLC66A2, OGT, ARHGAP15, FMO5, GBGT1, SENP7, DPH6, GNAZ, UPF1, EMC4, ZNF385A, KIAA1328, DPYSL2, CCDC144A, CRLF3, PMPCB, ANXA7, MORF4L2, ZRANB2, TMEM229B, DNAJC10, GZMM, PEX3, BCLAF1, CRYZL1, TMEM161B, DLG4, MYO1G, HSPA1B, PTCD3, SART1, TPD52L2, HCK, RFESD, BRWD1, LINS1, GCC2, DZIP3, LGALS1, SLAMF8, NDST1, ZNF616, TSEN15, FHL3, AP3D1, SUPT20H, PLOD3, LILRB4, YIPF4, RARA, SERTAD3, USP8, CALHM2, ARGLU1, MBD4, UXT, ZFAND1, PPM1K, LILRB2, FANCD2, RASGRP4, RIPOR1, WDR81, DCUN1D1, HK3, KLHL7, ATG101, GAS7, ENO2, L3HYPDH, KLF16, PLIN3, BDH2, ADH5, SNRNP25, SELENON, SRSF11, DRAP1, PLAGL2, ADAMTSL4, PEAK3, TRAT1, RCC2, HMOX1, CAPRIN2, MYNN, WDR33, BID, ALDH3B1, LFNG, TRIM21, DPM1, SLC7A5, TENT5A, CYP4F22, PLEKHO2, DPP9, MTX3, PRPF19, ARID4B, PAXBP1, MYEF2, EPB41L5, KIAA0825, ADHFE1, CXCL16, GTF3C3, COX5A, SNRPA1, SIDT2, PCSK6, SLC35A3, UBALD1, ZNF248, HNRNPA0, HSF2, VKORC1L1, KLHDC2, PRRC2A, TMEM129, TMX3, MFSD8, USF1, DDX47, STAG1, CLEC7A, RAB35, DCUN1D4, PIGF, BST2, ABCB7, FAAH2, PLOD1, KLRC4, SYNJ2BP, ADPRM, HLA-DOB, KLRG1, DMTF1, ARHGAP12, SEC61G, ABCC3, CLCN7, SLC46A3, NOSIP, ZNF267, PDE3B, RNF44, CD63, PBX2, HECTD3, SF3A2, KCTD12, CSF2RB, SHPRH, GPR15, LILRA1, BSG, TRIM23, ATL2, ZNF678, CXCL8, EHD3, MED16, FBXL5, PRP4K, MIOS, TSPAN33

Column: 41598_2023_31797_MOESM13_ESM.xls-Table_S12-Unnamed_2
Caption: from SLC8A2, which were targeted to 3710 miR targets (Supplementary Fig. S4, Supplementary Table **S12**)  Supplementary Table S12
Genes (138): PLEKHH2, RAB11FIP1, APPL2, MAP7D1, EPHB3, SLCO3A1, HOXD4, FBXL16, C12orf76, TSPAN14, LRIG2, RAP1A, TOP1, SYT2, MRPL3, SCN1B, RSBN1L, LCMT1, TNFRSF19, NPSR1, TMEM184B, EXT1, PRDX6, CRTC2, SLC4A4, BBC3, ENKD1, POLDIP2, CDK17, YWHAZ, PAN2, FAM167A, DCTN2, EDNRA, ELP6, ARPC4, PDS5A, CCT3, PER2, RNF11, TBC1D13, AAR2, FASLG, PXK, RNF2, IGFN1, AMOTL2, CABP7, CCNI, VTCN1, SPTLC2, BCL2L2, UQCC1, TRPM7, DERL2, LTBP4, DMRTA2, MED22, BRPF3, NFATC2IP, ISY1-RAB43, FBXW4, SAMD10, CNTNAP2, PAOX, ZBTB2, ID3, DDI2, MED9, ASB4, GIT1, CMTM3, SNX18, MRPL17, PHLPP2, KXD1, ARL17B, IQSEC2, PIP4K2B, KCTD10, APBA1, SF1, NEUROD4, KLHL3, ANKRD10, STARD3, RBMS1, CACHD1, UBTD2, NCOR1, C9orf153, RNPS1, EFNA4, AP1B1, SHMT2, CNIH4, PAK3, RNF138, FXYD5, SNCB, PLPP3, UBFD1, STRADB, TGFB2, MXD1, TMEM234, MARCKSL1, ZNF597, SNCAIP, PGGT1B, RAB3IL1, ZNF385D, ARHGAP19, TSPAN33, CACNG4, PRPS2, PRR15L, NFKBIE, SGTA, ITGB3, LRCH3, IL6, REEP3, RNF220, HNRNPA1, SYT7, GUCY1A2, FAM234B, LMBR1L, LSM11, MSRB3, PURB, LUC7L3, TCAP, RAP1B, MAFA, CCDC97, EIF3L

Column: 41598_2023_31797_MOESM13_ESM.xls-Table_S12-Unnamed_3
Caption: from SLC8A2, which were targeted to 3710 miR targets (Supplementary Fig. S4, Supplementary Table **S12**)  Supplementary Table S12
Genes (186): NRG2, H3C1, ALS2, H3C15, ATXN1L, CAPN14, TOR3A, TNIP1, GPR153, ANKRD11, CDX2, CSNK2A1, H1-3, SCYL1, ISY1-RAB43, H3C13, CHIT1, H1-4, ELP6, AKAP3, PHC2, TGFBI, SLC7A1, DDX11, MYO18B, OTUD7B, GARIN3, AP4E1, SEPHS2, H2AC4, HIBADH, CLPP, SLC34A2, H3C14, H1-2, NUCLEOLIN, ZSWIM6, PSMF1, CLASP1, H2AC17, SEC24C, LARS2, NECAP1, TMEM11, H3C2, GSDMA, TMEM221, H3C6, H2AC25, HBEGF, H3C12, LRRC59, ENKD1, STX3, UBTD2, H2AC15, DCTN2, MAGED1, PYGO2, GTF3C2, KXD1, H3C10, GRK5, PIP4K2C, RAB27A, FBXO8, KCNA6, PIP4K2B, UBE2L6, CTSG, RNPS1, PTP4A2, ATXN7, TMEM184B, TSC22D3, RCBTB1, CYB5B, NGFR, FGF1, FFAR4, PABPC1L2B, FBXL3, MIDEAS, CDCA7L, H3C4, CLBA1, H3-4, SEMA5B, FOXA1, CLK3, GPR61, PRMT6, RUMY2, MMP16, KCNA7, C16orf54, FAM107B, MBNL1, GMEB2, H2BC13, SLCO3A1, EPHB3, ANP32B, H2AC13, GPRC5C, STARD7, CASQ2, ZDHHC9, IL6, DGKG, GOLGA7, PIGA, FAM222B, H2BC3, DERL2, H2AC8, TEAD2, SH2D4A, MPIG6B, SCN2B, H3C11, EIF1, HOXA2, NRAS, H2AC18, PPIP5K1, QTMAN, RBP2, CD22, C20orf202, H2BC26, H2BC1, SLC25A34, VMAC, RUMY3, H2BC21, SLC6A1, GMPR, FOXC2, FSHR, FNDC5, PABPC1L2A, H2BC14, STARD3, GPR3, H1-5, FABP3, EBF2, LMNB2, H2AC19, SHCBP1, H3C3, PPDPF, CDK5R1, SYNPO2L, FREM2, FAM170B, PPP1R37, RASL10B, ELOVL6, EPB41L3, AFAP1L2, H3C7, H2BC9, H2AC7, DOCK7, SNN, HES7, CDH8, GIT1, MRTFB, H2AC1, SEPTIN8, SNCB, TRAM2, MED22, GALC, H2BC17, H2AC12, ZNF79, UBE2K, GPX6, ENSA, H2AC16, BMAL1, RUMY1

Column: 41598_2023_31797_MOESM13_ESM.xls-Table_S12-Unnamed_4
Caption: from SLC8A2, which were targeted to 3710 miR targets (Supplementary Fig. S4, Supplementary Table **S12**)  Supplementary Table S12
Genes (487): FOXD1, YWHAZ, MYBL2, LHX9, RASD1, GOLGA4, JARID2, PRPF40A, KMT2C, RAB8A, MICOS10, PON2, SCN9A, ARID4A, FAM13C, TMEM181, LARGE1, SLC29A3, NECAP1, RAB32, ESCO1, USP48, CCNT2, EVX2, STX2, CCDC178, LYSMD3, TMTC3, TMEM121, SNX16, GNA13, ZNF280B, TEPSIN, RAB7A, METAP2, CCNK, JAK1, FRZB, TASP1, ZFAND5, TWF1, RAB27B, PDSS1, NAALADL2, THAP12, EPB41, SLC6A9, GNG10, EED, PDCD10, RHEBL1, CYB561, ARF4, NRXN3, CFL2, R3HDM1, AZIN1, E2F7, OMG, IER5, CAPN5, RUNX2, NEFM, ZNF608, IRX4, ANKRD17, LRMDA, PTPN13, BNC1, CALCR, LSM14B, SEC23A, ZDHHC21, GRB10, SEMA6B, TAF4B, NAGPA, MFSD11, YPEL5, RNF157, LRFN2, CPOX, ELAVL2, ANKS4B, JPH4, INSIG2, PCGF5, HIVEP1, GLCCI1, SOX4, CHST2, RASEF, TIA1, CAPZA1, TMEM170B, ITGA6, DLGAP2, BCL2L11, UBE2F, TXNDC5, HLF, CELF4, SLC25A34, RALGDS, NKAIN2, TRIM23, CSAD, GNAI2, CELF3, HMGB3, ZPBP2, GJA1, SNX10, SDAD1, MBOAT1, SOX9, SNAPIN, CALB2, ELAVL4, WDR82, LMBR1L, DDAH1, MBTPS2, SURF4, EAF1, GLUD2, TBPL1, FKBP3, ACTN1, GATM, SEMA3A, SHOC2, NRBP1, TEX2, SMAD1, GALNT7, CDCA7, RARG, RUBCNL, CAMK2N1, NKX2-2, TTC39A, EPC1, GNPDA1, FOSL2, CCDC148, DOC2A, KXD1, CNTN4, LHX8, P4HA2, EFR3A, DESI2, RAP2B, SOCS6, SETD3, TVP23B, SEPTIN7, CUL2, CEP76, JAKMIP2, ERLIN1, SUCLG2, FAM133A, GATA5, DNAJC25, ACTC1, GALR1, ADAM12, IP6K3, RNF220, IDH1, SLC7A10, FUCA1, SLC41A2, BEND7, RCBTB1, MAP3K5, RTN4R, RPRD1A, ZBTB11, RARB, CHST1, VKORC1L1, RNF34, CAMK2N2, PDE5A, IL1RAPL2, MIA3, ABI3BP, MBNL3, MMD, P4HA1, CYSLTR1, SH3RF1, GNAO1, GSKIP, ZNF200, VAPA, GRIA2, LRRC8D, AMOTL2, PPID, TTPA, GMNC, PPIL3, CCDC43, KLF11, CAT, DOCK7, GPR150, FAP, NUS1, SKP2, INO80D, BECN1, LIN28A, MAB21L1, CA10, VPS26B, STAC, ADAM22, TRO, RASA1, PGCKA1, PBRM1, GRAMD2A, GCLC, CTHRC1, TMEFF1, NECTIN3, DBF4, MAP3K12, SOCS3, PIP4K2B, MKRN3, TUSC3, TRAF3IP2, B3GNT5, RANBP9, POLE3, FAM91A1, ZNF521, MICAL1, CYP24A1, DCBLD1, PAAF1, CSNK1A1, RFX2, LYN, SIX4, SH2B3, ATL2, PI4K2B, RAB4B, NR4A2, TMEM106B, PRDM1, ARL6IP6, RFTN2, CFDP1, ELOVL5, EDNRA, AP3S1, HEPHL1, RNF122, SMAP1, PDCL, DNAJC13, KLHL20, DDIT4, TCIM, MEX3B, RAB22A, WDR44, ASB3, SCAF4, TNRC6A, ABHD6, KDM3A, ZNF382, ACTR3C, ELMOD2, UBE2D2, FOXG1, FBXO45, C9orf72, STK39, SPHKAP, GTF2H1, AKAP10, RAPGEF4, COL9A3, CARS1, SYNGR3, ATF1, RAB38, COL13A1, GABRA5, FAM110B, ATG5, HLX, PARP16, YTHDC1, MTDH, ACVR1, PGM1, DLGAP1, HTRA3, SLC35F4, B4GALT6, FANCF, UBE3C, DNAJC25-GNG10, LIN7C, RAP1B, TCF7, REV1, SRSF7, KCTD8, ITGA8, CARF, JDP2, ERG, OVOL1, CBX2, PPP3CA, GALNT1, CHL1, SCN1A, ATOSA, GPR75-ASB3, GFPT2, ADO, EPC2, VOPP1, VIP, DOLPP1, TMEM229A, YPEL2, MAML1, CBX3, UCP3, TENT2, SNAI1, PGP, SLC35B4, AP2A1, ANKRA2, PEX5L, CCDC117, GOLGA1, ADAM9, DEXI, LGI1, PPP1R14C, SEC61A2, TMCC1, VIM, HOXA11, EXTL2, STRIP1, RAB15, LHX5, SIX1, DRD1, TTLL7, MIGA2, NDEL1, HOXA1, FAM43A, RTCB, NEUROD1, FOXB1, CYRIA, DRC9, MINPP1, SEC22C, CALU, MZT1, FBXL14, NEUROD6, BRD10, SLC5A11, BCOR, SLC35F1, PTP4A1, UBE2I, ADRA2A, PHETA2, ZNF711, USP45, ARL4A, PCLAF, RABGAP1L, KCNA4, YOD1, GLDC, SLC35A5, PHACTR2, NHLH2, LCLAT1, CDC37L1, CCNE2, ARL15, GLUD1, ITGA4, TMEM87A, FXR1, UBE2V2, SCYL3, RUNDC3B, SLC22A5, COL25A1, CACHD1, SOCS1, TENT5A, GABRB1, PIGX, OXR1, UBE2J1, CAMK2D, ITSN1, FAM81A, UBAC1, MSANTD3-TMEFF1, DIP2B, YBX1, TFDP1, MSANTD4, ZBTB18, PCDH20, CCDC71L, ORC2, UBE2D3, PSMD7, ZNRF1, EPG5, WWP1, RAD23B, DNMT3A, ING5, BTBD10, CPNE8, PIGA, REEP3, ADRA1D, KLF10, ABL1, POLR3G, USP2, SSR3, CHD1, CYYR1, LIN28B, PDE7A, POP1, SMIM14, DGKZ, GALNT3, RWDD4, PIP4K2A, ADAM19, PICALM, VCF1, PSEN2, DLL4, ATP8A1, FGF20, PPTC7, NRBF2, VAT1L, SLC35D3, EDEM3, RRAD, MAN1A2, LRRC17, HOXB8, ZFC3H1, TRPM7, PFN2, CCNY, TMED2, TBC1D10B, PGM3, TRAPPC14, RFX6
